Gene lists read by software from the paper's tables and supplementary files (Rummagene). Names were converted to human gene symbols, whatever the organism studied; row order is not kept.

Genes (134): A2M, ACTA2, AIF1, ANXA2, ANXA5, AP2S1, APOE, ASS1, ATP5F1A, ATP5F1B, ATP5F1D, ATP5F1E, ATP5MC2, ATP5MC3, ATP5MF, ATP5MG, ATP5MK, ATP5PF, ATP5PO, ATP6V0C, BEX3, BGN, C11orf96, CALD1, CAV1, CAVIN1, CCN1, CCN2, CD59, CD74, CLEC14A, COL18A1, COL1A1, COL1A2, COL3A1, COL4A1, COL4A2, COXFA4L2, CPE, CST3, CTSB, CTSS, CTSZ, CYB5A, EDN1, EDNRB, EEF1G, EFEMP1, ELOB, ENG, ENO1, ENPP2, FKBP1A, FN1, FTH1, FTL, G0S2, GABARAP, GAPDH, GPX3, GRN, GSN, HLA-DPA1, HLA-DPB1, HLA-DQA1, HLA-DQB1, HLA-DRA, HLA-DRB1, HMGA1, HSPG2, HTRA1, ID3, IFI30, IFITM3, IGFBP3, IGFBP4, IGFBP7, INSR, JPT1, LAMA4, LGALS1, LHFPL6, LST1, LYZ, MAP1B, MARCKS, MCAM, MGP, MGST1, MIF, MMRN1, MS4A7, MT2A, MYDGF, MYL9, NME2, NPC2, PECAM1, PKM, PLAC9, PLAUR, PLVAP, PPIB, PROCR, PRSS23, PSAP, RACK1, RGS5, RHOC, RNASEK, RPL17, RPLP0, RPS17, SELENOW, SERPINA1, SERPINE1, SOX18, SPARC, SPARCL1, TAGLN, TGM2, THBS1, THY1, TIMP1, TKT, TPM2, TUBA1B, TUBB, TXN, TXNDC5, UQCR11, UQCRQ, VIM, VWF
Column: Table3.xlsx-Boruta-Gene; Table3.xlsx-XGBoost-Gene

Genes (131): A2M, ACTA2, AIF1, ANXA2, ANXA5, AP2S1, APOE, ASS1, ATP5F1A, ATP5F1B, ATP5F1D, ATP5F1E, ATP5MC2, ATP5MC3, ATP5MF, ATP5MG, ATP5MK, ATP5PF, ATP5PO, ATP6V0C, BEX3, BGN, C11orf96, CALD1, CAV1, CCN1, CD59, CD74, CLEC14A, COL18A1, COL1A1, COL1A2, COL3A1, COL4A1, COL4A2, COXFA4L2, CPE, CST3, CTSB, CTSS, CTSZ, CYB5A, EDN1, EDNRB, EEF1G, EFEMP1, ELOB, ENG, ENO1, ENPP2, FKBP1A, FN1, FTH1, FTL, G0S2, GABARAP, GAPDH, GPX3, GRN, GSN, HLA-DPA1, HLA-DPB1, HLA-DQA1, HLA-DQB1, HLA-DRA, HLA-DRB1, HMGA1, HSPG2, HTRA1, ID3, IFI30, IFITM3, IGFBP3, IGFBP4, IGFBP7, INSR, JPT1, LAMA4, LGALS1, LHFPL6, LST1, LYZ, MAP1B, MARCKS, MCAM, MGP, MGST1, MIF, MMRN1, MS4A7, MT2A, MYDGF, MYL9, NME2, NPC2, PECAM1, PKM, PLAC9, PLAUR, PLVAP, PPIB, PROCR, PRSS23, PSAP, RACK1, RGS5, RHOC, RNASEK, RPL17, RPLP0, RPS17, SELENOW, SERPINA1, SERPINE1, SOX18, SPARC, SPARCL1, TGM2, THBS1, THY1, TIMP1, TKT, TPM2, TUBA1B, TUBB, TXN, TXNDC5, UQCR11, UQCRQ, VIM, VWF
Column: Table3.xlsx-LASSO-Gene

Genes (128): A2M, ACTA2, AIF1, ANXA2, ANXA5, AP2S1, APOE, ASS1, ATP5F1A, ATP5F1B, ATP5F1D, ATP5F1E, ATP5MC2, ATP5MC3, ATP5MF, ATP5MG, ATP5MK, ATP5PF, ATP5PO, ATP6V0C, BEX3, BGN, C11orf96, CALD1, CAV1, CAVIN1, CCN1, CCN2, CD59, CD74, CLEC14A, COL18A1, COL1A1, COL1A2, COL3A1, COL4A1, COL4A2, COXFA4L2, CPE, CST3, CTSB, CTSS, CTSZ, CYB5A, EDN1, EDNRB, EEF1G, EFEMP1, ELOB, ENG, ENO1, ENPP2, FKBP1A, FN1, FTH1, FTL, G0S2, GABARAP, GAPDH, GPX3, GRN, GSN, HMGA1, HSPG2, HTRA1, ID3, IFI30, IFITM3, IGFBP3, IGFBP4, IGFBP7, INSR, JPT1, LAMA4, LGALS1, LHFPL6, LST1, LYZ, MAP1B, MARCKS, MCAM, MGP, MGST1, MIF, MMRN1, MS4A7, MT2A, MYDGF, MYL9, NME2, NPC2, PECAM1, PKM, PLAC9, PLAUR, PLVAP, PPIB, PROCR, PRSS23, PSAP, RACK1, RGS5, RHOC, RNASEK, RPL17, RPLP0, RPS17, SELENOW, SERPINA1, SERPINE1, SOX18, SPARC, SPARCL1, TAGLN, TGM2, THBS1, THY1, TIMP1, TKT, TPM2, TUBA1B, TUBB, TXN, TXNDC5, UQCR11, UQCRQ, VIM, VWF
Column: Table3.xlsx-Random_Forest-Gene; Table3.xlsx-Pamr-Gene

Genes (671): ABCA1, ABCC4, ABCD4, ACAA2, ACADL, ACOT11, ACOT8, ACOX1, ACOX2, ACSL1, ACSL5, ACTA2, ACTG1, ACTR3B, ACVR2A, ADA, ADCY5, ADGRL4, ADIPOQ, ADNP2, AGAP2, AGMAT, AGPAT1, AK2, AKR1C4, ALCAM, ALDOB, ALKBH5, ALOX12B, ALOX15B, ALPP, AMACR, AMH, ANGPTL5, ANKRD16, AOC1, AOC2, AP5B1, APC, ARHGAP4, ART5, ASB2, ATAD2, ATG13, ATG16L2, ATG4B, ATG5, AVPR1B, AXIN2, BATF, BCAT1, BCCIP, BCL6, BEX4, BGN, BID, BLMH, BMP4, BMP5, BNIP3L, BRCA1, C5AR1, CALB2, CAPN10, CAPN2, CAPRIN2, CASP1, CASP6, CAV1, CAV2, CBLN2, CCAR2, CCL18, CCL19, CCL2, CCL20, CCL21, CCL22, CCL24, CCL28, CCL3, CCL4, CCL5, CCL8, CCNB1, CCNB3, CCNE1, CCNG1, CD109, CD177, CD19, CD1B, CD2, CD22, CD36, CD55, CDC20, CDC25A, CDC25C, CDH6, CDK1, CDKN2A, CDKN2B, CDS1, CEBPB, CELF4, CERS6, CHDH, CIMIP2A, CISH, CLCA1, CLDN9, CLEC16A, CLPSL1, CLU, CMPK2, COL1A2, COL3A1, COL4A1, COX17, CP, CPA3, CPT1C, CPT2, CPXCR1, CR2, CRLF1, CRP, CS, CSGALNACT2, CSNK1A1, CT45A1, CTNNB1, CTSD, CTSL, CUBN, CUL4A, CXCL1, CXCL10, CXCL11, CXCL12, CXCL13, CXCL2, CXCL3, CXCL5, CXCL8, CXCL9, CYB5R3, CYP24A1, CYP2D6, CYP2S1, DACT1, DACT3, DAPK1, DAPK2, DCBLD2, DDIT4, DDTL, DDX52, DENND5B, DENND6B, DGKB, DKK1, DKK3, DLC1, DMBT1, DNAI4, DNAJB1, DNAJB9, DOCK2, DPP7, DPYSL3, DRD4, DST, DTX3L, DUOX1, DUOX2, DUSP1, DUSP18, DUSP21, ECM1, EEF1A2, EFEMP1, EFNA3, EGFR, EIF4A2, ELL, ELL3, ENDOU, ENO3, ENOPH1, ENPEP, ENPP2, ENTREP1, EPHA6, EPHA8, EPHB2, EPHB3, EREG, ERO1A, ESM1, ESRRB, F2RL1, FABP3, FABP4, FAM117B, FAM221A, FAM50B, FASLG, FASN, FBP1, FCER2, FDFT1, FGF11, FGF18, FGF19, FGF2, FGFR4, FKBP1B, FLNA, FLOT1, FLT3, FN1, FOXD4, FOXM1, FRMD6, FSCN1, FSTL1, FTCD, FUCA1, GABRA3, GABRA4, GABRR2, GADD45B, GAS6, GAST, GCNT2, GDF15, GFRA4, GJA1, GJB6, GLDN, GLP2R, GNAI3, GNPDA1, GPC1, GPD1, GPD1L, GPR15, GPR15LG, GPRC5B, GPX2, GPX3, GRSF1, GSPT1, GSR, GSTM2, GSTM5, GTF2A2, GZMB, HAMP, HAX1, HCFC1R1, HCRTR1, HDC, HDLBP, HES6, HEYL, HK3, HMGCS2, HOXC5, HOXC6, HS2ST1, HSP90B1, HSPA8, HSPB1, IGF2BP3, IGFBP2, IGFBP3, IKBKG, IL15, IL1A, IL1R2, IL20RB, IL23A, IL27, IL36R, IL7, ILK, IMPA2, INCENP, INHBA, INHBB, INPP4B, INSIG2, IRAK1, IRF1, ISY1, ITGA3, ITGA5, ITGB1, ITPRIP, IZUMO2, JAG2, JDP2, JUNB, JUP, KCNE4, KICS2, KIF13B, KIF15, KIF26B, KLC4, KLHL13, KLK10, KRAS, KRT6A, KRT7, KRT85, KYAT1, LAMA2, LAMC2, LAMP5, LARS2, LAYN, LCA5, LCN1, LDB3, LECT2, LEF1, LEMD1, LEP, LGR5, LIF, LIMK1, LIPG, LOC107987478, LOC107987479, LPCAT1, LPGAT1, LRP2, LRPAP1, LRRC4C, LRRC59, LRRC8A, LRRFIP2, LRTM1, LTB4R, LUZP4, LYN, MAGEA1, MAGEE1, MAL, MAP4K4, MAPK9, MAPKAPK3, MAPT, MAT1A, MBTD1, MC1R, MCHR2, MCM4, MCMBP, MDM2, MEST, METTL2B, MFN2, MICB, MID1, MID2, MINPP1, MIPEP, MLH1, MMP1, MMP12, MMP9, MPC1, MPHOSPH6, MPO, MRPL35, MRPL52, MRPS18C, MSH2, MSH6, MSLN, MTMR7, MTUS1, MVD, MYB, MYH2, NAF1, NAT2, NCOA7, NDRG1, NEK4, NFATC1, NFE2L3, NGF, NGFR, NHLRC3, NHP2, NLGN3, NOPCHAP1, NOS2, NOTCH2, NOVA1, NOX1, NOX4, NPFF, NPR2, NPR3, NR3C2, NRG1, NT5E, NTF4, NUP50, NUP62, NVL, OAS1, OBSL1, OGDHL, OGT, OLFM4, ORAI3, ORM1, OSBPL3, OSBPL9, OSM, OTULIN, OXTR, P4HA1, PABPC1L, PABPC3, PAEP, PAFAH1B3, PAK2, PAOX, PAX5, PAXIP1, PCOLCE2, PCSK1, PCSK5, PDC, PDE1B, PDE6B, PEA15, PEX14, PEX3, PFDN6, PGM2, PGPEP1L, PGR, PHAX, PHF20L1, PHYHIPL, PIGR, PIK3CA, PKM, PLA2G4D, PLAAT3, PLAU, PLCE1, PLCG2, PLIN4, PLK1, PLOD2, PLOD3, PLP1, PLXNB3, PMCH, PMM2, PNLDC1, PNPLA4, PNPO, PODXL, POLE, POLG, POMT1, POSTN, POU4F1, PPARGC1A, PPIP5K2, PPP1R15A, PRELID2, PRICKLE1, PRKDC, PROK1, PRPH, PRR14L, PSMD3, PSME1, PSPC1, PTEN, PTGDR, PTGDR2, PTGDS, PTGES3, PTH1R, PTPN14, PTPN3, PTPRB, PTRH1, PTRH2, PUS7, QRFP, R3HDML, RAB3B, RAET1E, RASGRP2, RBCK1, RBP1, RETNLB, RGS4, RHNO1, RHOC, RLN3, RNASE7, RNF113A, RNF144A, RORC, RPL3L, RPN2, RPP14, RPS25, RPS6KA1, RPS6KB1, RRP1B, S100A10, S100A14, S100A2, S100A3, S100A4, S100Z, SAGE1, SAV1, SCD, SCG2, SCGB2A1, SCTR, SDCBP, SEMA3A, SEMA3D, SEMA3F, SEPHS1, SERPINA1, SERPINE1, SEZ6L2, SFRP1, SFRP2, SFRP4, SFTA2, SGPP2, SH3BP2, SHC1, SHOC2, SIAH2, SIGLEC7, SIRT1, SIX4, SKAP1, SLC10A2, SLC16A7, SLC1A5, SLC27A2, SLC27A3, SLC2A3, SLC38A9, SLC4A2, SLC4A4, SLC6A1, SLCO4C1, SLIT2, SMAD4, SMC1A, SMC1B, SMIM31, SNCB, SORCS2, SOWAHA, SOX17, SPAG4, SPG7, SPHK1, SPIB, SPOCK1, SPP1, SRC, SRD5A3, STC1, STC2, STMN1, SUSD5, SYP, TACSTD2, TAGLN, TCL1A, TDRD6, TDRD7, TENT5C, TERF2IP, TERT, TFAP2C, TG, TGFB1, TGFBR2, THBS1, THBS2, TIMP1, TM4SF1, TM4SF4, TMCO6, TMEM270, TMPRSS2, TNFAIP8, TNFRSF11A, TNFRSF19, TNS1, TP53, TP63, TPM1, TRAF3, TRIM45, TRIOBP, TRIP13, TTC22, TUBA1C, TUBB2B, UBAP2, UBE2B, UBE2C, UBE2D2, UBE2E2, UBE2G2, UBE2K, UCN, UCN3, UGT2A3, UGT2B17, ULBP2, ULK1, ULK3, USP1, USP14, USP2, USP7, USP8, USP9X, UTS2, UVRAG, VAMP7, VEGFA, VGF, VHL, VIM, VIP, VTN, WDR72, WNT11, WNT5A, WWTR1, XCR1, XDH, YTHDC2, YWHAB, ZBTB34, ZBTB44, ZC3H12C, ZC3HAV1L, ZDHHC21, ZFPM2, ZNF426
Column: Table4.xlsx-Gene_coefficients-Gene

Genes (7): EDNRB, IFI30, JPT1, PECAM1, PLAUR, TIMP1, VWF
Column: Table5.xlsx-Univariate_Cox-Gene

Paper: PMC13522744
